Gene lists read by software from the paper's tables and supplementary files (Rummagene). Names were converted to human gene symbols, whatever the organism studied; row order is not kept.

Genes (7): ACTB, GAPDH, PTGER1, PTGER2, PTGER3, PTGER4, PTGFR
Column: 1471-2490-12-35.nxml--Gene
Caption: was performed using the SYBR GreenER Kit (Invitrogen); primer sequences are listed in Table **1**  Primer sequencesGAPDHACTBPTGER1PTGER2PTGER3PTGER4PTGFR

Paper: PMC3576244
